Paper: PMC11448326
Gene lists read by software from the paper's tables and supplementary files (Rummagene). Names were converted to human gene symbols, whatever the organism studied; row order is not kept.

Column: IRNF_46_2409348.nxml-Table_1-MCC
Genes (10): ACTB, EGF, ITGB6, ITGB8, JUN, PCK1, SLC12A3, SLC22A8, SLC34A1, SPP1

Column: IRNF_46_2409348.nxml-Table_1-MNC
Genes (10): ACTB, ALDOB, EGF, ITGB6, ITGB8, JUN, PCK1, SLC22A8, SLC34A1, SPP1

Column: IRNF_46_2409348.nxml-Table_1-Degree
Genes (10): ACTB, EGF, ITGB6, JUN, PCK1, SLC12A3, SLC22A8, SLC34A1, SLC5A12, SPP1

Column: IRNF_46_2409348.nxml-Table_1-DMNC
Genes (10): ALDOB, ANXA2, EGF, ITGB6, ITGB8, JUN, PFKFB3, SLC22A8, SLC34A1, SPP1

Column: IRNF_46_2409348.nxml-Table_1-Closeness
Genes (10): ACTB, ALDOB, EGF, ITGB6, JUN, PCK1, PFKFB3, SLC12A3, SLC34A1, SPP1

Column: IRNF_46_2409348.nxml-Table_1-Radiality
Genes (10): ACTB, ALDOB, EGF, ITGB6, JUN, PCK1, PFKFB3, SLC12A3, SPP1, TPM1

Column: IRNF_46_2409348.nxml-Table_1-EPC
Genes (10): ACTB, ALDOB, ANK2, EGF, ITGB6, ITGB8, JUN, PCK1, SLC12A3, SPP1

Column: IRNF_A_2409348_SM4856.xlsx-AKI_DEGs-gene
Genes (909): ABCC5, ABLIM1, ACAA1, ACADVL, ACO1, ACSL1, ACSM2A, ACSM2B, ACTB, ACTG1, ACTN4, ACTR2, ACTR3, ADAM10, ADAM9, ADAMTS1, ADGRF1, ADGRG1, ADI1, ADIRF, ADM, AFF1, AFP, AGMAT, AGRN, AGXT2, AIF1L, AK4, AKAP12, AKAP8L, AKR1A1, ALB, ALDH1L1, ALDH2, ALDH3A2, ALDH4A1, ALDH6A1, ALDOB, AMN, ANK2, ANKRD10, ANXA2, ANXA4, ANXA5, AOC1, APLP2, APOC1, APOE, APOM, APP, ARG2, ARGLU1, ARHGAP29, ARID1B, ARL4D, ARRDC3, ASAH1, ASPDH, ASPNAT, ASRGL1, ASS1, ATF3, ATOX1, ATP11A, ATP13A3, ATP1B3, ATP2C1, ATP5F1D, ATP5IF1, ATP5MC2, ATP5ME, ATP5PD, ATP5PF, ATP6V0D2, ATP6V1B1, ATP6V1G1, ATP6V1G3, ATRX, AZGP1, B2M, B4GALT1, BACE2, BAG3, BAZ2B, BCAM, BCAP31, BEX2, BEX3, BHLHE40, BHMT, BICC1, BICDL1, BIRC6, BIVM, BKGD, BLTP1, BLVRB, BPHL, BTBD7, BTG2, BTG3, C16orf89, CA12, CA2, CADM1, CALB1, CALM1, CALR, CAMK2N1, CANX, CAPN1, CAPRIN1, CAPZA1, CAPZA2, CARHSP1, CAST, CCDC14, CCDC198, CCDC50, CCN1, CCN2, CCNL2, CCPG1, CD151, CD24, CD46, CD47, CD59, CD63, CD74, CD81, CDA, CDC50A, CDH16, CDH6, CDHR5, CDKN1A, CDS1, CEBPD, CELSR2, CFI, CHCHD2, CHD9, CLCNKA, CLDN10, CLDN16, CLDN19, CLDN4, CLDN8, CLK4, CLTC, CLU, CMBL, CMTM6, CNP, COBLL1, COL18A1, COL27A1, COL4A1, COL4A2, COL4A3, COL4A4, COMT, COPS9, COTL1, COX6A1, COX6C, COX7A2L, CPD, CPEB2, CPVL, CRABP1, CREM, CRIM1, CRIP2, CRYAA, CRYAB, CRYL1, CSRNP1, CSRP1, CST3, CTNNB1, CTSB, CTSC, CTSD, CTTN, CTXN3, CUBN, CXADR, CXCL12, CYB5A, CYBA, CYFIP2, CYSTM1, DAPK1, DBI, DCDC2, DCXR, DDC, DDIT3, DDR1, DDX17, DEFB1, DEGS2, DHCR24, DHRS3, DHRS4L2, DMRT2, DNAJB1, DNAJC10, DNAJC11, DNAJC3, DNASE1, DNER, DNM2, DPEP1, DPYS, DPYSL2, DST, DUSP1, DUSP6, DYNC1LI2, DYNC2I2, DYNC2LI1, ECHS1, ECI2, EFHC1, EGF, EGR1, EGR2, EHHADH, EIF1, EIF1B, ELOB, ELOC, EMC10, EMP1, EMX1, ENO1, ENPEP, EPCAM, EPS8L1, EPS8L2, ERBB2, ERLN, ERMP1, ERP29, ERRFI1, ESAM, ETFB, ETNK2, FABP1, FAM111A, FAM151A, FAM171A1, FAM24B, FAM3C, FARP1, FAT1, FBP1, FBXO21, FDX1, FGFR3, FKBP2, FKBP5, FLII, FLNA, FLRT3, FOS, FOSB, FOSL2, FOXC1, FTCD, FTH1, FTL, FUOM, FZD6, G0S2, G6PC1, GAA, GABARAPL1, GADD45A, GADD45B, GADD45G, GALNT14, GALNT3, GATD3, GATM, GCGR, GCSH, GDF15, GGACT, GK, GLRX, GLRX5, GLYAT, GLYATL1, GMDS, GMNN, GNAI1, GOLGA8A, GOLGA8B, GOLM1, GP2, GPAA1, GPBP1, GPC3, GPC4, GPD1, GPNMB, GPRC5C, GPX3, GRN, GSTA1, GSTA2, GSTP1, GTF2I, GUK1, H3-3B, H4C3, HAGH, HAO2, HBEGF, HCFC1R1, HDAC7, HERPUD1, HIF1A, HINT2, HIPK2, HLA-A, HLA-B, HLA-C, HLA-DMA, HLA-DRA, HLA-DRB1, HLA-DRB5, HLA-E, HM13, HMGCS2, HNF1B, HNRNPH1, HNRNPU, HOXB3, HPD, HPGD, HS6ST1, HSD11B2, HSD17B14, HSP90AA1, HSP90AB1, HSP90B1, HSPA1A, HSPA1B, HSPA5, HSPA8, HSPB1, HSPE1, HSPG2, ID1, ID4, IDH2, IDI1, IER2, IER3, IFI27L2, IFI6, IFITM2, IFITM3, IGFBP2, IGFBP3, IGFBP4, IGFBP5, IGFBP7, IL32, IPO7, IQGAP1, IRX1, IRX2, ISG15, ISOC2, ITFG1, ITGA2, ITGA3, ITGAV, ITGB1, ITGB1BP1, ITGB6, ITGB8, ITM2B, ITM2C, IVNS1ABP, JAK1, JPT1, JUN, JUNB, JUND, KANSL1, KANSL1L, KCNJ1, KCNJ16, KDELR1, KHK, KIAA1191, KIDINS220, KIF12, KIFC3, KL, KLF10, KLF15, KLF6, KLF9, KLHL3, KLK1, KRT18, KRT8, KTN1, LAMA5, LAMB2, LAMC1, LAMP2, LAPTM4A, LAPTM4B, LBR, LCN12, LDHA, LENG8, LEPROT, LGALS1, LGALS2, LGALS3, LGALS3BP, LGMN, LLGL2, LMAN1, LMBRD1, LNPEP, LPP, LRBA, LRP2, LRRK2, LTBP3, LTF, MACC1, MACF1, MACROD1, MAF, MAFF, MAL, MAL2, MAN2A1, MAP3K1, MARCKS, MCL1, MDK, MDM4, MECOM, MET, MGST3, MIA2, MIDN, MIF, MIOX, MKLN1, MME, MMP24OS, MMP7, MRPL57, MSN, MSRA, MST1, MT-ATP8, MT-CO2, MT-CO3, MT-CYB, MT-ND1, MT-ND2, MT-ND3, MT1F, MT1G, MT1H, MT1M, MT2A, MT3, MTHFS, MUC1, MUC15, MVP, MXRA7, MYDGF, MYEF2, MYH9, MYL6, MYO6, MYO9A, N4BP2L2, NAB2, NARS1, NAT8, NCKAP1, NDRG1, NDUFAB1, NDUFAF8, NDUFB1, NFAT5, NFE2L2, NFIL3, NFKBIA, NHLRC3, NICOL1, NKTR, NME1, NNT, NOP53, NOX4, NPL, NPTN, NQO2, NR0B2, NR2F2, NR4A1, NR4A3, NRP1, NTN4, NTRK2, NUDT16, NUPR1, OAZ1, OBSL1, OCLN, OGA, OGDHL, OGT, OXR1, P4HB, PABPN1, PAH, PAM, PAPPA2, PARP14, PATJ, PAWR, PAX2, PAX8, PAXX, PBLD, PCDH9, PCK1, PCK2, PCMTD1, PCP4, PDE10A, PDE1A, PDHA1, PDIA3, PDIA4, PDIA6, PDK4, PDZK1IP1, PEBP1, PEPD, PER1, PERP, PFKFB3, PFN1, PHLDA2, PHLDB1, PHLDB2, PHYH, PIGR, PILRB, PIM3, PKD2, PKHD1, PKM, PLAAT4, PLAU, PLCG2, PLEKHA1, PLEKHH2, PLG, PLIN2, PLOD2, PLSCR1, PLXNB1, PLXNB2, PNISR, PNP, PNRC1, PON2, POU3F3, PPFIBP1, PPIB, PPIC, PPP1CB, PPP1R14B, PPP1R15A, PPP1R1A, PPP1R9A, PRAP1, PRKAA2, PRKCI, PRKX, PRLR, PRODH2, PROM1, PROX1, PRP4K, PRRG1, PRSS8, PSAP, PSAT1, PSMB8, PSME2, PTAR1, PTBP3, PTGR1, PTH1R, PTP4A1, PTPRG, PTTG1IP, PVALB, QDPR, QKI, QTRT1, RAB11FIP3, RAB3IP, RABAC1, RACK1, RALYL, RAP1GAP, RAPGEF3, RASAL2, RASD1, RASSF7, RBBP4, RBIS, RBM25, RBM26, RBM39, RBM47, RBM5, RBM6, RBP5, RBPMS, RCAN1, RCN1, RCN2, REEP5, RERE, RGL2, RGS3, RHBG, RHCG, RHOB, RHOBTB3, RHOT2, RHPN1, RIDA, RNF144B, RNF152, RNF186, RNF213, RNF43, RPL27A, RPL30, RPL37A, RPL38, RPLP0, RPS29, RPS4X, RPS4Y1, RRAD, RSRP1, RTN3, RUFY3, S100A1, S100A11, S100A13, S100A4, SAP18, SARAF, SAT2, SCARB2, SCD5, SCNN1A, SCPEP1, SDC1, SDC2, SDCBP, SDF4, SELENOF, SELENOH, SELENOK, SELENOM, SELENOP, SELENOT, SELENOW, SEMA4D, SEMA6D, SEPTIN8, SERINC2, SERPINA1, SERPINA5, SERPINE2, SERPING1, SERTAD1, SF3B1, SF3B6, SGIP1, SGK1, SH3BGRL3, SH3GLB2, SH3YL1, SHFL, SHMT1, SIAE, SIM2, SLC12A1, SLC12A3, SLC13A1, SLC13A3, SLC16A5, SLC16A7, SLC16A9, SLC22A2, SLC22A6, SLC22A8, SLC25A25, SLC25A29, SLC25A33, SLC25A5, SLC26A2, SLC26A7, SLC27A2, SLC2A13, SLC34A1, SLC35F5, SLC38A1, SLC38A2, SLC39A13, SLC39A6, SLC3A1, SLC3A2, SLC44A2, SLC48A1, SLC4A4, SLC4A7, SLC5A12, SLC5A3, SLC60A1, SLC6A19, SLC75A1, SLC7A7, SLC7A8, SLC9A3, SLCO4C1, SLITRK4, SLPI, SMG1, SMIM24, SMIM5, SNRNP70, SNU13, SNX14, SOD2, SOD3, SORD, SORT1, SOX4, SPCS3, SPINK1, SPINT1, SPINT2, SPNS2, SPP1, SPPL2A, SPSB3, SPTBN1, SPTLC2, SREBF1, SREK1, SRRM2, SRSF11, SRSF6, SSR1, SSR4, ST14, STAT1, STC1, STMP1, STT3B, STX16, SUCLG1, SUN1, SYNE1, SYNE2, SYNGR1, SYNGR2, SYPL1, SYTL2, TACSTD2, TAF1D, TAGLN2, TAPBP, TAX1BP3, TBC1D16, TBC1D4, TBL1XR1, TBX2, TCIM, TESC, TFPI, THBS1, TIA1, TIMP1, TINAGL1, TIPARP, TKT, TM9SF2, TM9SF3, TMBIM4, TMC4, TMED10, TMED2, TMEM101, TMEM106B, TMEM123, TMEM176B, TMEM205, TMEM213, TMEM238, TMEM259, TMEM37, TMEM50A, TMEM50B, TMEM52B, TMEM54, TMEM59, TMEM72, TMSB10, TMX1, TMX4, TNFRSF11B, TNFRSF12A, TNFSF10, TNRC6B, TOB1, TOMM7, TP53I3, TPM1, TPM4, TPST2, TPT1, TRA2A, TRAM1, TRIB1, TRIM2, TRIR, TSC22D3, TSKU, TSPAN1, TSPAN12, TSPAN6, TSPAN8, TTC14, TTC3, TUBA1C, TUBB, TUSC3, UAP1, UBC, UGCG, UGT2B7, UGT8, UMOD, USP2, USP34, USP9Y, UTRN, UXS1, VIM, VKORC1, VMP1, VPS13A, VPS13C, VWA1, WDFY3, WDR6, WFDC2, WHR1, WNK1, WWC1, XPNPEP2, XPO1, XRCC5, YIPF3, YWHAQ, ZBTB20, ZBTB44, ZDHHC2, ZDHHC21, ZFAND5, ZFP36, ZFP36L2, ZMYM2, ZNF207, ZNF292, ZNF331, ZNF638

Column: IRNF_A_2409348_SM4853.xlsx-DN_DEGs-SYMBOL
Genes (59): ACSM2A, ACSM2B, ACTB, ADGRF5, ADM, ALDOB, ANK2, ANPEP, ANXA2, BHMT, CCN2, CLDN4, CRYAB, CUBN, CYP3A5, EGF, FTL, GLUL, GPAT3, H1-0, H1-4, H2AC6, ID1, ID3, IER3, ITGB6, ITGB8, JUN, KLHL3, MAP2K6, MT1E, MT1G, MT1H, MT1X, MT2A, NFKBIZ, PCK1, PFKFB3, PRODH2, S100A2, SLC12A3, SLC22A8, SLC26A7, SLC34A1, SLC5A12, SLC6A19, SOX4, SPP1, STC1, TIPARP, TMEM101, TPM1, TRIM50, TRPM6, TRPM7, TSC22D3, VCAM1, VMP1, ZNF331
